Paper: PMC7520051
Source: Rummagene, which extracts columns of genes from supplementary tables. Genes are given as human symbols even where the study used another organism, and not in the table's order.

Column: NIHMS1623526-supplement-Data_S2.xlsx-Homeostatic_DE-Unnamed_1
Caption: microglia. The numbers of downregulated significant DE genes were 41, 86, 150 and 10 (**Data S2**)
Genes (24): SIRAL2 MCF2L2 APBB1IP CCL3 CD74 CX3CR1 RASGEF1C CCK CD83 OLR1 STMN1 SFMBT2 SYT1 ST6GALNAC3 ATP1B1 DOCK4 GAPDH TMSB4X FRMD4A SRGN SYNDIG1 CH25H CSF2RA ST6GAL1

Column: NIHMS1623526-supplement-Data_S2.xlsx-Homeostatic_DE-Unnamed_7
Caption: microglia. The numbers of downregulated significant DE genes were 41, 86, 150 and 10 (**Data S2**)
Genes (39): VSIG4 MT-ND2 FKBP5 TMEM163 FYB1 CELF2 MT-ATP6 SLC1A3 RBM47 SPTLC2 RPS19 APOE SSH2 RUNX1 RASGEF1B PAG1 ACSL1 FMN1 MT-CYB SPP1 SRGAP1 MT-ND3 ZEB2 FTL TLR2 HAMP MS4A6A MARCHF1 SLC11A1 C1QA MT-CO2 RNF149 RPL13 MT-ND4 SCIN SKAP2 ARHGAP26 DPYD SLC26A3

Column: NIHMS1623526-supplement-Data_S2.xlsx-ARM_DE-Unnamed_1
Caption: microglia. The numbers of downregulated significant DE genes were 41, 86, 150 and 10 (**Data S2**)
Genes (85): SLC26A3 NIBAN1 RBM47 CADM2 HAMP FMN1 RNF149 SCIN SHOC1 SPP1 CPEB4 MT-CO3 MT-CO1 CALR H2BC18 MT-ND2 TRPS1 HSPA5 CD14 GRB2 ESF1 NAMPT HSPA1A SLC1A3 CSMD1 ZFAND3 MS4A6A ARHGAP26 SAT1 KCNIP4 CHN1 VMP1 SH3RF3 DPYD C1QA TBC1D14 ACSL1 EPS15 PTPRE LARGE1 NRG3 CD163 PAG1 MT-CO2 FNDC3B TMEM163 BACH1 ANK2 RBPJ ACER3 VSIG4 EPB41L3 LSAMP F13A1 ERC2 MARCHF1 SYT1 MT-ATP6 NRXN3 FCGR1A GOLGA4 MT-ND4 PTPN2 MT-CYB ETV6 MT-ND1 SLC11A1 CD163L1 ANKS1A MTSS1 CNTNAP2 CTSC NRGN CHST11 HSP90B1 HSP90AA1 RUNX1 ANKS1B SRGAP1 CTSB RBMS1 RBFOX1 SCFD2 TGFBR1 MT-ND3

Column: NIHMS1623526-supplement-Data_S2.xlsx-ARM_DE-Unnamed_7
Caption: microglia. The numbers of downregulated significant DE genes were 41, 86, 150 and 10 (**Data S2**)
Genes (80): MEF2C ARHGAP15 FRMD4A MED13L CARD11 SMAP2 ZFHX3 GRID2 KCNMB1 ARHGAP22 LDLRAD4 PLXDC2 OXR1 BLNK GLDN SDK1 ELMO1 SLC8A1 TMEM156 LRMDA PRKN TANC2 MIS18BP1 ST6GAL1 ST6GALNAC3 DOCK4 FMNL3 DOCK8 TLN2 PLCL1 FHIT RASGEF1C ITPR2 PDE3B PGM5 CSF2RA FTH1 CYFIP1 P2RY12 SFMBT2 CX3CR1 FOXP2 AKT3 CPED1 CSGALNACT1 SRGAP2B ABR AOAH TIAM1 PSMA1 SORL1 DSCAM FAM177B HS3ST4 FAM149A ARHGAP24 RASAL2 ANKRD44 CPVL ATP8B4 NHSL1 SYNDIG1 MEF2A ATM BNC2 PKN2 RAD51B KCNIP1 SH3KBP1 CCND3 MAML3 ADAM28 INPP5D RASSF8 ABCC4 FOXN3 ZBTB20 TBXAS1 APPL2 A2M

Column: NIHMS1623526-supplement-Data_S2.xlsx-Motile_DE-Unnamed_1
Caption: microglia. The numbers of downregulated significant DE genes were 41, 86, 150 and 10 (**Data S2**)
Genes (101): ZFP36L2 FMNL3 FOXN3 L3MBTL4 FHIT JAZF1 BLNK FOXP2 AKT3 SERPINE1 PLCL1 PELI1 PSMA1 TTC7A PALD1 PADI2 INPP5D N4BP2L2 FOXP1 NHSL1 TBC1D5 KCNIP1 ATM BNC2 CSF2RA CCND3 FKBP5 MED13L SDCCAG8 ADAM28 RCSD1 BMP2K PRKN CYFIP1 ARHGAP24 OXR1 SRGAP2 FRMD4A CARD11 AOAH TBXAS1 DOCK10 DSCAM SDK1 ABR ITPR2 RAD51B GRID2 LRMDA SFMBT2 ABCC4 NIPBL MAML3 TIAM1 SSH2 SORL1 PGM5 CELF2 SYNDIG1 TANC2 MIS18BP1 TLN2 ZBTB20 P2RY12 ARL15 ELMO1 FGD4 LHFPL2 ST6GALNAC3 DOCK8 MEF2A CPED1 MEF2C ANKRD44 IMMP2L FAM149A LDLRAD4 PRKAG2 HS3ST4 EPB41L2 ZFHX3 ARHGAP22 CSGALNACT1 FYB1 PDE3B RNF130 SMAP2 ARHGAP15 FAM177B RASAL2 SRGAP2B APPL2 PLXDC2 DOCK4 KCNMB1 CPVL PNISR RASGEF1C SLC8A1 RASSF8 GLDN

Column: NIHMS1623526-supplement-Data_S2.xlsx-Motile_DE-Unnamed_7
Caption: microglia. The numbers of downregulated significant DE genes were 41, 86, 150 and 10 (**Data S2**)
Genes (149): ETV6 FMN1 RPS20 RPL14 FAU TMSB10 GOLGA4 HLA-DRB1 PLEKHA7 RPL13A NIBAN1 RPS24 RPS15 KCNIP4 RPL27A CST3 RNF149 RPL41 ACSL1 PTPRD ANKS1B ANK2 RPL34 F13A1 RPS11 CLU RPS4X MT-CO3 C1QC VSIG4 RPL11 FCER1G HSP90AB1 HSPA5 H2BC18 MT-ATP6 ERC2 CD163 MT-CYB TXNRD1 CADM2 EIF4A2 RPS27 RPL6 HSP90B1 MT-ND1 C1QA ACTB DLGAP1 RPS27A EPB41L3 RPL37A LRRTM4 MS4A6A RPL19 NRGN FTL SCFD2 NRXN3 DPYD SNAP25 TMSB4X SH3RF3 C1QB FCGR1A UQCRB PAG1 HSPA1A RBM47 OPCML BCL6 STAB1 TGFBR1 ADGRB3 GAPDH TMEM163 CALR MT-ND4 ESF1 RPS8 HAMP PABPC1 RPL28 IPCEF1 RPL8 RPL7 PTPRE SPP1 RPLP2 BACH1 CSMD1 PTPN2 MT-CO1 SAT1 ACER3 ZFP36L1 EIF1 CFL1 RPL10 RBMS1 NAMPT RBFOX1 LSAMP AMBRA1 RPS2 TBC1D14 MT-ND3 COX4I1 RPS18 FNDC3B CNTNAP2 RPL15 RPL38 SLC11A1 CD14 RPL35 RPL35A TPT1 RPL10A DLG2 FTH1 CD63 HSP90AA1 PRKCA NRG3 SIK3 SRGN TUBA1B MAP1B RPS23 RPLP1 CHN1 FGF14 MT-CO2 TRPS1 MARCHF1 RPL32 HLA-DRA ZFAND3 CPEB4 SPARCL1 SYT1 SCIN RPS6 ATP5F1E RPL23 RPL31 ATP1B1 CALM3

Column: NIHMS1623526-supplement-Data_S2.xlsx-Dystrophic_DE-Unnamed_1
Caption: microglia. The numbers of downregulated significant DE genes were 41, 86, 150 and 10 (**Data S2**)
Genes (126): UQCRB CST3 RPS8 RACK1 PTMA FAU SIK3 HAMP TMSB4X GAPDH EEF1A1 RPS20 HLA-DRA S100A11 CYBA ANP32A RPS27 RPS13 APOO AMBRA1 HSP90AB1 RPS17 PFDN5 PFN1 RPL13A RPS15A APOE HSPA5 RPL12 LAPTM5 RPL27 TOMM7 RPS19 RPL8 RPS7 RPS6 RPL38 C1QB RPL15 RPS14 RPS2 EIF1 RPLP2 RPL3 RPL18 UBA52 HSPA1A MAMDC2 RPL7 ACTB AIF1 RPL27A RPS12 PABPC1 C1QA RPL37A TYROBP SLC26A3 RPL37 RPS11 TUBA1B RPS4X RPL4 SPP1 RPS28 RPL41 RPSA ATP5F1E RPL11 YBX1 HSPB1 C3 RPL32 RPL10A RPL23 EEF1B2 NACA RPS24 TXNRD1 RPL6 RPL35 RPL23A RPL36 OOEP RPL30 RPL34 PLEKHA7 NBEAL1 RPLP1 RPL5 COMMD6 RPL28 BAIAP2L1 RPL14 RPS23 RPL29 RPL19 RPL31 SLC47A1 TMSB10 FCER1G COX7C CD63 RPL35A SERF2 RPS27A APOC1 RPL7A RPS9 FTH1 RPL10 RPS16 MECOM HLA-DPB1 RPS25 B2M RPS18 FTL RPLP0 RPS3 RPL13 RPS15 TPT1 VSIG4 C1QC RPL21

Column: NIHMS1623526-supplement-Data_S2.xlsx-Dystrophic_DE-Unnamed_7
Caption: microglia. The numbers of downregulated significant DE genes were 41, 86, 150 and 10 (**Data S2**)
Genes (9): HS3ST4 DOCK4 OXR1 LRMDA ARHGAP24 N4BP2L2 FRMD4A SFMBT2 PLXDC2

Column: NIHMS1623526-supplement-Data_S1.xlsx-ARM_vs_Homeostatic-Unnamed_1
Caption: respectively. The numbers of downregulated significant DE genes were 37, 20 and 22, respectively (**Data S1**)
Genes (69): SCFD2 SLC1A3 CPEB4 SLC26A3 SH3BGRL SRGAP1 RB1 ARHGAP26 GOLGA4 SKAP2 SPP1 HSP90B1 SSH2 FTL MT-ND1 RBPJ GNAQ TRPS1 SIPA1L1 MT-CO2 H2BC18 FCGR1A MT-ND3 VSIG4 FCGBP MT-CO3 TLR2 C1QA F13A1 RPS19 SLC11A1 DPYD MS4A6A FNDC3B NCK2 CD163 MT-ND4 RPS2 APOE NIBAN1 RBM47 PAG1 RNF149 CHST11 MT-CYB SH3RF3 SPTLC2 TMEM163 RPL13 MT-ATP6 ACSL1 ZEB2 ACER3 RASGEF1B FKBP5 RUNX1 SCIN RBMS1 HAMP SPATA6 PTPN2 MT-ND2 FMN1 IFI16 C1QB TBC1D14 BACH1 FYB1 ANKS1A

Column: NIHMS1623526-supplement-Data_S1.xlsx-ARM_vs_Homeostatic-Unnamed_7
Caption: respectively. The numbers of downregulated significant DE genes were 37, 20 and 22, respectively (**Data S1**)
Genes (33): APBB1IP ABR CH25H ST6GAL1 DOCK4 RASGEF1C CCL3 SFMBT2 FRMD4A CYFIP1 PLP1 CSF2RA TMSB4X OLR1 SIRAL2 CD83 ATP1B1 CD74 MCF2L2 CCK ZBTB20 CX3CR1 SYT1 ANKRD44 STMN1 SRGN ITM2B HS3ST4 SORL1 MEF2C DSCAM ST6GALNAC3 SYNDIG1

Column: NIHMS1623526-supplement-Data_S1.xlsx-Motile_vs_Homeostatic-Unnamed_1
Caption: respectively. The numbers of downregulated significant DE genes were 37, 20 and 22, respectively (**Data S1**)
Genes (30): FKBP5 RASGEF1B TLR2 FGD4 NHSL1 USP39 SLC1A3 SLC26A3 BMP2K FHIT PDE3B OXR1 FYB1 JAZF1 PLXDC2 DPYD CSGALNACT1 CELF2 SSH2 FOXP1 APOE ARHGAP15 MT-ND2 IMMP2L MED13L SPTLC2 ARHGAP24 RPS19 N4BP2L2 ZEB2

Column: NIHMS1623526-supplement-Data_S1.xlsx-Motile_vs_Homeostatic-Unnamed_7
Caption: respectively. The numbers of downregulated significant DE genes were 37, 20 and 22, respectively (**Data S1**)
Genes (16): SRGN CCL3 SFMBT2 SPARCL1 RBFOX1 SYT1 STMN1 SIRAL2 MCF2L2 CCK TMSB4X ATP1B1 GAPDH CH25H CD83 OLR1

Column: NIHMS1623526-supplement-Data_S1.xlsx-Dys_vs_Homeostatic-Unnamed_1
Caption: respectively. The numbers of downregulated significant DE genes were 37, 20 and 22, respectively (**Data S1**)
Genes (147): RPL35 RPL21 RPL10 RPL23 STAB1 HLA-DPB1 RPL36 RPS17 TMEM163 B2M EEF1B2 SERF2 MT2A RHBDF2 FTH1 SSH2 TYROBP EEF1A1 RPL29 RPL8 PAG1 NPC2 APOC1 UQCRB MT-ND1 HSPA1A FMN1 RPS3 RPL37 SPP1 S100A11 UBA52 MT-ND3 FCGBP RPL6 RPS11 RPS28 PABPC1 MAMDC2 RPL30 RPS23 NIBAN1 NBEAL1 RPS27 RPL31 RPL5 SIPA1L1 RASGEF1B RPL7 TPT1 C1QB ACTB RPL19 RPS16 RPS6 RPSA SCIN RPL23A RPL7A RPS2 RPS12 BAIAP2L1 RPL37A RPL10A CHCHD3 PLEKHA7 TMSB10 RPS27A RPS4X RPL27A RPS15 OOEP MECOM RPS19 NACA FCER1G PTPN2 SLC26A3 TLR2 RPS20 MS4A6A YBX1 SLC1A3 CD63 RPS25 FTL LAPTM5 DPYD RPL12 SH3BGRL HSPB1 MT-CO2 SIK3 VSIG4 RPL27 CALR FCGR1A FKBP5 RPL35A C1QA MT-ND4 SKAP2 RPLP2 RPS9 RPL13A APOE RPS18 TOMM7 RPL3 C1QC RPL32 AIF1 RPLP1 RPL28 MT-ATP6 RPL4 TMSB4X RPL41 RNF149 RPS7 SLC11A1 RPS24 EIF1 AMBRA1 RPL18 RPL13 TXNRD1 ACSL1 FAU PTMA RPL15 RPL38 RPS8 RPL11 ZEB2 RPLP0 RPS14 RPS15A PFN1 APOO RB1 RPL14 HAMP SPTLC2 MT-ND2 MT-CYB ATP5F1E

Column: NIHMS1623526-supplement-Data_S1.xlsx-Dys_vs_Homeostatic-Unnamed_7
Caption: respectively. The numbers of downregulated significant DE genes were 37, 20 and 22, respectively (**Data S1**)
Genes (17): MEF2C ST6GAL1 FRMD4A DOCK4 STMN1 CD83 HS3ST4 SYNDIG1 MCF2L2 CCL3 APBB1IP SFMBT2 RASGEF1C SYT1 SRGN CSF2RA OLR1
